Paper: PMC12608103
Gene lists read by software from the paper's tables and supplementary files (Rummagene). Names were converted to human gene symbols, whatever the organism studied; row order is not kept.

Column: IRNF_A_2584751_SM8134.xlsx-TableS16-Unnamed_6
Genes (5): RTN4R, CFI, SLITRK1, IGLON5, C2
